Paper: PMC2425469
Source: Rummagene, which extracts columns of genes from supplementary tables. Genes are given as human symbols even where the study used another organism, and not in the table's order.

Column: gkn066_nar-02440-x-2007-File010.xls-S_3-S3_qRT-PCR_primers_used_for_expression_analysis
Caption: [Supplementary Data]
Genes (51): FOXO4, ANXA3, PEG10, NEDD9, LIF, FABP3, TNFSF10, ELF5, TNFRSF12A, DTNA, CEBPA, IGFBP7, TGM2, MLLT3, TUBE1, IFITM1, BMP4, GDF15, DDIT3, CCND2, INHBE, DUSP6, FGB, FICD, FGA, FSCN1, PPP1R15A, SESN2, IGFBP6, SREBF1, TNFRSF19, OSGIN1, MDK, TRIB3, GPC6, SGK1, EGR1, IGF2, FSTL3, MAPK13, PDZK1, PLAU, FGG, AREG, IL17RB, RARA, IGFBP1, MXD4, WARS1, DUSP1, CARD9

Column: gkn066_nar-02440-x-2007-File011.xls-S_4-Unnamed_1
Caption: [Supplementary Data]
Genes (26): FABP3, SREBF1, MAPK13, FGB, MDK, DDIT3, NEDD9, INHBE, FSTL3, PLAU, RARA, PDZK1, RARB, MXD4, TGM2, GDF15, DUSP6, TUBE1, PEG10, MLLT3, IFITM1, TNFRSF25, FGA, SESN2, LIF, FOXO4

Column: gkn066_nar-02440-x-2007-File009.xls-S_2-Symbol
Caption: [Supplementary Data]
Genes (74): FOXJ1, FOXF2, TFE3, FOSL1, HOXA9, MAZ, NFKB2, NRF1, MAFF, ZBTB7A, NR1H2, POU1F1, POU5F1, JUN, ZEB1, NR6A1, POU2AF1, IRF2, POU3F2, FOXF1, TAL1, NKX2-2, MECOM, IRF8, POU4F1, IRF5, PAX6, DBP, RARG, IKZF1, GLI1, FOS, IRF6, BPTF, STAT5A, NKX2-5, ELK3, ARID5B, ETV7, ETF1, GFI1B, HIF1A, PDX1, JUNB, ZNF589, RORA, SPZ1, ZBTB18, RUNX1, PGR, MAFK, FOXJ2, ETS2, ZBTB33, ETS1, HNF4G, NR1I3, MAX, RARB, HOXB8, GAPDH, NF1, PPARA, NR1H3, IRF9, SP4, NFATC2, NHLH1, POU6F1, MYB, SRY, HNF4A, MYC, VDR

Column: gkn066_nar-02440-x-2007-File008.xls-S_1-S1_Sequences_of_siRNAs_used
Caption: [Supplementary Data]
Genes (6): CEBPA, DDIT3, RARA, SREBF1, RARB, EGR1

Column: gkn066.nxml--Gene
Caption: of a total of 36 genes by any of the five TRFs were demonstrated (**Table 4**)  X-ChIP/qPCR analysis of the five TRFs and their regulated gene candidatesDDIT3FSTL3MAPK13MDKNEDD9PDZK1PEG10RARARARBSESN2LIFTGM2TNFRSF12A
Genes (21): FSTL3, DDIT3, DNAJB9, SLC16A5, KNG1, ADAMTS4, NR0B2, UPP1, RBP1, PGLYRP2, LCAT, HMGCS1, SLC51A, SLC22A3, BHLHE40, SGK1, NFXL1, SOS1, KCNJ10, SDSL, TCEA2

Column: gkn066.nxml--Symbol
Genes (60): RARA, CUX1, GLI1, FOSL2, DEAF1, FOXF1, GFI1B, HNF4G, VDR, JUNB, NR1H4, JUN, SREBF2, POU6F1, CEBPA, NFATC2, HNF4A, TCF7, ELF4, ETV6, BHLHE40, PAX8, FOS, CEBPG, RXRA, TP53, NR1H3, HNF1B, GABPB2, DDIT3, PAX6, USF2, RFXANK, SP2, FOXF2, FOXJ2, ZIC2, MAFF, EGR1, SREBF1, NRF1, MAFK, CEBPD, PBX3, RARG, HIF1A, ZNF219, GFI1, HOXA5, STAT6, STAT2, IRF1, ZBTB33, NR2F1, ZBTB18, SRY, PGR, RFX5, NR1I2, RARB

Column: gkn066.nxml--Regulated_gene
Genes (18): INHBE, SESN2, MLLT3, IFITM1, RARB, SREBF1, PLAU, FGB, PDZK1, FGA, FOXO4, DDIT3, FABP3, TUBE1, GDF15, DUSP6, PEG10, MAPK13

Column: gkn066.nxml--Regulated_gene_1
Genes (13): LIF, FSTL3, NEDD9, TNFRSF12A, TGM2, PDZK1, PEG10, MAPK13, RARA, RARB, MDK, SESN2, DDIT3
